Paper: PMC4673511
Gene lists read by software from the paper's tables and supplementary files (Rummagene). Names were converted to human gene symbols, whatever the organism studied; row order is not kept.

Column: iero_a_1057124_sm3659.docx-0-Gene; iero_a_1057124_sm3659.docx-0-Ensembl_Gene_ID
Caption: IERO_A_1057124_SM3659.docx  Click here for additional data file
Genes (96): APAF1, ATM, ATR, BBC3, BCL2L1, BID, CASP3, CAV1, CCNA2, CCNB2, CCND1, CCND3, CCNE1, CCNG1, CCNH, CDC25A, CDC25B, CDC45, CDC6, CDC7, CDK1, CDK6, CDK7, CDKN1A, CDKN1B, CDKN2C, CDT1, COL1A1, DBF4, E2F1, E2F4, E2F5, E2F7, EGFR, EWSR1, FN1, GTSE1, HIF1A, ID1, IFNAR1, IFNAR2, IFNGR1, IFNGR2, IGF2BP3, IL6ST, IRF9, JAK1, LOX, MCM10, MCM4, MCM5, MCM6, MCM7, MCM8, MCM9, MDM2, MDM4, MMP2, MUC1, MYC, ORC1, ORC2, ORC4, ORC5, ORC6, OSMR, PCNA, PDGFA, PIAS1, PIAS3, PPARG, PPM1D, RB1, RCHY1, RPS10, RRM2B, SESN1, SHISA5, SIAH1, SKP2, SOCS2, SORT1, SOX9, STAT1, STAT2, STAT3, STAT5B, STAT6, SUZ12, TGFB1, TGFB2, TGFB3, TP53INP1, TYK2, VIM, ZMAT3
